Paper: PMC7263679
Gene lists read by software from the paper's tables and supplementary files (Rummagene). Names were converted to human gene symbols, whatever the organism studied; row order is not kept.

Column: 1843.nxml--Gene_Name
Caption: 4. In total, we identified 37 human ORF clones corresponding to 37 human genes (**Table 1**)  List of human genes that suppress FUS toxicityASB7CDX2CPEB1CPEB2CPSF4CPSF6DENND11DLX4DUSP10EBF1EBF3HLFHMG20AHMGB3HOXC4HOXD4INPP5AIRAK4NKAPD1OTX1PABPC5PLAG1POLR2GPYM1RAPGEF4RASA3RBM14RGL1SF3A2SNTG1SS18TAF15TEX11TGIF1THOC5UGP2ZMYND12
Genes (37): ASB7 CDX2 CPEB1 CPEB2 CPSF4 CPSF6 DENND11 DLX4 DUSP10 EBF1 EBF3 HLF HMG20A HMGB3 HOXC4 HOXD4 INPP5A IRAK4 NKAPD1 OTX1 PABPC5 PLAG1 POLR2G PYM1 RAPGEF4 RASA3 RBM14 RGL1 SF3A2 SNTG1 SS18 TAF15 TEX11 TGIF1 THOC5 UGP2 ZMYND12
